Paper: PMC11424113
Gene lists read by software from the paper's tables and supplementary files (Rummagene). Names were converted to human gene symbols, whatever the organism studied; row order is not kept.

Column: wjon-15-777-s001.pdf-0-Gene
Genes (6): APC, ATM, BRIP1, BRCA2, CHEK2, BRCA1

Column: wjon-15-777-s002.pdf-0-Gene
Genes (9): SDHB, ATM, PALB2, BRCA1, CHEK2, RAD50, BRIP1, APC, BRCA2
